Paper: PMC13746429
Gene lists read by software from the paper's tables and supplementary files (Rummagene). Names were converted to human gene symbols, whatever the organism studied; row order is not kept.

Column: 13287_2026_5242_MOESM3_ESM.xlsx-DEG_N-F-UCMSCs_vs_N-P-UCMSCs-gene_name
Genes (573): EPHA7 THYN1 FGFRL1 SH3BP1 IFTAP NICOL1 PIWIL4 ARHGDIB CTPS2 RPL13 CIRBP SCYL1 SLC30A5 ZBTB7B RUNX1T1 RILP ACTB NSG1 DPP7 RNF220 INSC DICER1 HEY1 JAK1 SCUBE3 NT5C2 EPHB3 RGS9 ERGIC1 ANKRD13B RAP2C PPHLN1 IDH3G CYFIP1 USP40 UIMC1 PHF6 SHISA5 ENTPD3 MYO5A STRADA WNT5A ARHGAP1 TSEN34 PHYKPL TCF25 IFITM2 NDUFS2 INTS3 PSMC3 UBFD1 NIN ZNF483 ATP6AP2 PLAC9 PLEKHF1 CTDNEP1 NUSAP1 LEPR ROR2 EIF2AK2 TAFAZZIN TTC21B WAC ACAA1 APH1A ATM C1R LMAN2 MFSD8 DDX5 RGL4 CSDE1 NBN NBR1 CHD6 AGPS ZDHHC20 CYB5R3 FLOT1 ARHGEF7 CALM2 PIN1 C1orf53 AASDH GPR20 EIF6 C1S ANKHD1 VPS13B EIF5 MAN2C1 BCAS4 ABHD2 SMARCA2 BRF1 ITFG1 ALKBH1 CMTM3 HNRNPA3 BFAR CTU2 GBF1 AKAP8L UBA52 ANGPTL4 HOXD8 TXN EVA1A NUBP2 GCSH KANSL1 EIF4G1 TBCE ABCC1 BCKDHA NDUFS5 ANTKMT IRF3 HMGA2 TUBGCP3 YARS1 RABEP2 DYNC1H1 MZT2B MXRA8 PLPP2 GSN RELA CHURC1 IL10RB KCNMA1 PTPA PTPN12 MAGEL2 DEAF1 FOXRED2 PUS1 BZW1 EFTUD2 MEST AKT2 FGF7 RNF214 PRIM2 APP PPP1CA ZNF135 WDR1 ACIN1 NOVA1 NPDC1 DDX11 MYL6 RAB27A ITGA3 AGBL3 GYG2 TXNDC9 MCM3AP PTGER3 NPHP1 PFN1 B4GALT4 EPB41L2 IGFBP2 CCNH NMT1 RUFY1 ADGRL4 ESYT2 DRC9 APCDD1 FAM193B SLC43A3 WNK1 EPS8L2 COXFA4L2 P4HB SLC44A1 SPATA13 YAP1 ARMC10 POLR1D ARHGEF40 CAST NAV2 STUB1 SLC13A3 CHMP2A GNB2 HMBS KDF1 SLC2A11 NUDT1 HECTD2 TLK2 AURKA MTRR NPR2 PRCP CNOT3 SLC35E4 LRP10 PSMG2 IRF6 TFAP2A SGMS1 CCDC28B ITGB1 C1orf116 BACE1 RAN EIF4A1 TRPA1 PCYT2 RSKR ZFHX3 DGKD VAT1L PROCA1 INTS14 LSM5 PPIL2 MFSD12 TP53I11 UBE2V1 APOL2 HTT SERTM2 BCS1L SKP1 CANX C22orf15 RNF166 STAMBP TTC23 ZNF219 EPB41L3 GRSF1 GPT2 PLCXD1 ALG1 NDUFAF8 MROH1 CTNNB1 ZYX TGFBR2 MRE11 PCOLCE2 ALDH1A1 LMBR1L USB1 ANXA2 AFAP1L2 KIAA2012 ADNP UFSP2 KRAS ADGRF4 UBXN4 ATP7A IDI1 GLYATL1 PRKRA ARHGAP23 ZNF713 MAU2 CTSB BBLN LTBP4 E2F4 USF2 PALLD GOLGA4 TNS3 PNMA2 NLRP1 RUNX2 CTNND1 TRIM4 KIF11 TENT5A TEC SCN1B PTGS2 SUGCT OSBPL8 MIF4GD TTPAL SIX2 NF1 CCSAP ADAR TGFA COL5A1 TMEM100 AHDC1 ELP1 COQ8B SORBS3 RBM25 ZNF410 FLT1 CLINT1 WIPF1 TAOK3 NFKBID IFNGR2 OSR2 CTSH ANO3 NUMA1 PLEKHA5 RHCG TMEM101 HMMR OTUD5 MGAT4B ERLEC1 MLX DTWD1 HIVEP2 DRG2 MTAP POLD3 PDCD4 PAM ANOS1 SLC25A1 LYSMD3 MSL1 ARPC1B VPS53 PDZD11 CYRIA RELCH SLC3A2 RAVER1 SGCE ANKRD13A TOMM40 GSTK1 LSAMP NDUFAF6 PSMD1 SIPA1L1 ANKRD9 WASHC3 TESMIN ABCA2 MACF1 IL17RC PKIA TPP1 MBOAT7 FCGBP MOCS2 ARMCX5 CCDC90B TSPYL1 INO80E FDXR CUL7 HMGA1 ETFDH LPXN SLC25A35 EEF1A1 LARP1 TENT2 BMP1 CLCC1 ATP6V1D VWA5A ARHGAP21 ABCA3 ZNF202 MKNK2 FRY COMMD4 IRAK4 CTSL TMEM185A KIF1B SUSD5 RC3H1 PIGV C2CD3 RPL5 HPCAL1 RASSF5 SLC39A8 COLGALT1 RPS6KC1 CEP44 MEOX2 CLASP1 SERPINA3 EFEMP2 MRRF ZC3H11A BBS2 USP28 VIM PIP5K1C MYCBP2 BPNT1 FARP1 MANBA HNRNPK RAB18 MLH1 LRPPRC PUM1 IRF7 TRIO DGKI TSC2 ERBB2 TOR1A ZBTB18 LRATD1 HSP90AB1 ASIC1 NFXL1 APMAP TRIM2 RALGAPB ADA ACTG2 SAP30BP PSEN2 NIPSNAP2 NDUFS6 AP2A2 ARHGEF9 SUCLG1 MTHFD2 TFRC PGM3 TCTN1 EDN1 CEP70 SAR1A CARD16 ARFGAP2 TRA2A SLC7A8 HMGXB3 GGT1 HPS4 TSSK6 ORAI2 PKMYT1 RELB RSBN1 DST MLF2 CARD9 IGF2 CRACR2B EMC1 DRC8 ZNF45 YWHAZ PHB2 COQ9 LDHA SORL1 HRH1 PPP1CB GCC2 SYNCRIP PYCR1 UBE2K CAPZB COX10 TGIF1 CNTNAP3B KRTAP2-1 KIAA0319L TASOR2 SCAND1 BLTP1 RPS2 MTHFD1 AIMP1 DUSP14 TCF4 KIAA1549 RTN4 APLP2 DNAI4 SNX14 QPCTL ZNF506 MCFD2 SGCG ECM1 RPS19 APOBEC3G GNAS CTSZ TENT5C ATXN1 RNF121 CERCAM LDB2 ZDHHC8 IFRD2 NACC2 TRAPPC5 CCDC40 ADRB1 ABCF3 VDAC1 SNX3 MAB21L1 NRP1 SREBF1 REST CPEB1 LUC7L ARPC4-TTLL3 MDK CBR1 PIGT HSP90B1 SLC52A2 SEPTIN2 PLEKHO1 SLC25A36 HMBOX1 KCNN4 PARPBP ZBTB16 ZFYVE26 TBCD ELOC HPS1 SMAD3 STIM1 PIERCE2 MYOZ2 SLC15A3 SRC TMEM160 ZNF568 PITRM1 MUS81 FAS ALB MXRA5 PCDHGA8 MAMLD1 RHOA HMGN2 COQ10B ELOVL5 DDX41 ZNG1B TBC1D14 PTGES2 CEP192 VARS2 STING1 SH3KBP1 MMP14 LIPA ESF1 COX7A2 KLC1

Column: 13287_2026_5242_MOESM3_ESM.xlsx-CPRDEGs-gene_name
Genes (18): NF1 IRF6 RUNX2 OSR2 DDX41 WNT5A SRC YAP1 KRAS ITGB1 LARP1 ZBTB16 SIX2 NBN SORL1 MAB21L1 MRE11 USP28

Column: 13287_2026_5242_MOESM3_ESM.xlsx-CDRDEGs-gene_name
Genes (31): ALKBH1 JAK1 KDF1 OSR2 NRP1 RHOA UBE2V1 NPHP1 SRC WNT5A TESMIN MDK INSC DRC9 TGFBR2 FGF7 SMAD3 TCF4 TMEM100 PIWIL4 TSSK6 CYFIP1 CTNNB1 PUM1 FLT1 DDX41 ZBTB7B IRF6 RUNX2 SEPTIN2 BMP1

Column: 13287_2026_5242_MOESM3_ESM.xlsx-ERDEGs-gene_name
Genes (101): SORL1 RAN PTPA ALB CBR1 CTNNB1 TXN FLOT1 IRF6 P4HB DRC9 DDX11 WDR1 SLC44A1 C1orf116 RAB27A EFEMP2 YWHAZ ARHGAP23 CYFIP1 SNX3 GSTK1 HSP90B1 GSN MYO5A ARHGAP1 ACTB UBE2V1 SLC25A1 ITGB1 SERPINA3 RHCG EEF1A1 APLP2 ITGA3 ALDH1A1 TOR1A RPL5 MYL6 APP VIM PPP1CB DICER1 RPS2 STAMBP LDHA PFN1 WNT5A ANXA2 HNRNPK EPB41L2 NUMA1 RPS19 PPP1CA MXRA8 IGFBP2 RHOA PRCP ATP6V1D CTSL ITFG1 EPS8L2 GNB2 SLC3A2 MTAP ATP6AP2 CAPZB CANX DYNC1H1 CTSH DDX5 LMAN2 CTSB ARPC1B HSP90AB1 TPP1 GOLGA4 GNAS ECM1 DPP7 CTSZ PAM TFRC GGT1 RAP2C ACTG2 FAS MXRA5 MTHFD1 ARHGDIB VDAC1 EIF4A1 SRC SLC13A3 UBA52 EIF6 ABCC1 CTNND1 MEST SEPTIN2 CHMP2A

Column: 13287_2026_5242_MOESM6_ESM.xlsx-CPRDEGs-Hub_genes-Unnamed_1
Genes (10): ITGB1 NF1 CTNNB1 YAP1 RUNX2 SIX2 KRAS MRE11 SRC WNT5A

Column: 13287_2026_5242_MOESM6_ESM.xlsx-CDRDEGs-Hub_genes-Unnamed_1
Genes (10): TGFBR2 WNT5A JAK1 CTNNB1 FGF7 NRP1 RHOA SMAD3 SRC RUNX2

Column: 13287_2026_5242_MOESM6_ESM.xlsx-ERDEG-Hub_genes-Unnamed_1
Genes (10): TFRC ALB ANXA2 SRC ACTB RHOA FLOT1 ITGB1 HSP90AB1 CTNNB1
